Paper: PMC9712738
Source: Rummagene, which extracts columns of genes from supplementary tables. Genes are given as human symbols even where the study used another organism, and not in the table's order.

Column: Table1.DOCX-0-genesymbol
Caption: Click here for additional data file
Genes (24): PSAT1 AGXT SDS DMGDH SHMT1 GAMT ALAS1 SHMT2 PHGDH GLYCTK GLDC ALDH2 GARS1 PSPH SARDH SRR AMT CTH MAOA DLD GATM GNMT GCAT SARS1
